Source: Rummagene, which extracts columns of genes from supplementary tables. Genes are given as human symbols even where the study used another organism, and not in the table's order.

Genes (13): ELF3, FOXA1, GAPDH, GATA3, GRHL3, IRF1, KLF5, PPARG, UPK1A, UPK1B, UPK2, UPK3A, UPK3B
Column: main.nxml--Gene
Caption: were performed as described previously [4]. A list of PCR primers is provided in **Table 1**  List of primers used for RT-PCR and RT-qPCRELF3FOXA1RTqPCRGATA3GRHL3IRF1KLF5PPARGUPK1AUPK1BUPK2UPK3AUPK3BGAPDH

Paper: PMC6092173
